Paper: PMC6823878 (part 2 of 2)
Source: Rummagene, which extracts columns of genes from supplementary tables. Genes are given as human symbols even where the study used another organism, and not in the table's order.

Column: Table_1.XLSX-Tumor_and_Gliomas_gene_list-COSMIC-Tumor
Caption: the TCGA_450k cohort have clinical indicator information about MGMT, G_CIMP, IDH1, and Treatment strategy (**Supplementary Table S1**)  Click here for additional data file
Genes (706): A1CF, ABI1, ABL1, ABL2, ACKR3, ACSL3, ACSL6, ACVR1, ACVR2A, AFDN, AFF1, AFF3, AFF4, AKAP9, AKT1, AKT2, AKT3, ALDH2, ALK, AMER1, ANK1, APC, APOBEC3B, AR, ARAF, ARHGAP26, ARHGAP5, ARHGEF10, ARHGEF10L, ARHGEF12, ARID1A, ARID1B, ARID2, ARNT, ASPSCR1, ASXL1, ASXL2, ATF1, ATIC, ATM, ATP1A1, ATP2B3, ATR, ATRX, AXIN1, AXIN2, BAP1, BARD1, BAX, BAZ1A, BCL10, BCL11A, BCL11B, BCL2, BCL2L12, BCL3, BCL6, BCL7A, BCL9, BCL9L, BCLAF1, BCOR, BCORL1, BCR, BIRC3, BIRC6, BLM, BMP5, BMPR1A, BRAF, BRCA1, BRCA2, BRD3, BRD4, BRIP1, BTG1, BTK, BUB1B, CACNA1D, CALR, CAMTA1, CANT1, CARD11, CARS1, CASP3, CASP8, CASP9, CBFA2T3, CBFB, CBL, CBLB, CBLC, CCDC6, CCNB1IP1, CCNC, CCND1, CCND2, CCND3, CCNE1, CCR4, CCR7, CD209, CD274, CD28, CD74, CD79A, CD79B, CDC73, CDH1, CDH10, CDH11, CDH17, CDK12, CDK4, CDK6, CDKN1A, CDKN1B, CDKN2A, CDKN2C, CDX2, CEBPA, CEP43, CEP89, CHCHD7, CHD2, CHD4, CHEK2, CHIC2, CHST11, CIC, CIITA, CLIP1, CLP1, CLTC, CLTCL1, CNBD1, CNBP, CNOT3, CNTNAP2, CNTRL, COL1A1, COL2A1, COL3A1, COX6C, CPEB3, CREB1, CREB3L1, CREB3L2, CREBBP, CRLF2, CRNKL1, CRTC1, CRTC3, CSF1R, CSF3R, CSMD3, CTCF, CTNNA2, CTNNB1, CTNND1, CTNND2, CUL3, CUX1, CXCR4, CYLD, CYP2C8, CYSLTR2, DAXX, DCAF12L2, DCC, DCTN1, DDB2, DDIT3, DDR2, DDX10, DDX3X, DDX5, DDX6, DEK, DGCR8, DICER1, DNAJB1, DNM2, DNMT3A, DROSHA, EBF1, ECT2L, EED, EGFR, EIF1AX, EIF3E, EIF4A2, ELF3, ELF4, ELK4, ELL, ELN, EML4, EP300, EPAS1, EPHA3, EPHA7, EPS15, ERBB2, ERBB3, ERBB4, ERC1, ERCC2, ERCC3, ERCC4, ERCC5, ERG, ESR1, ETNK1, ETV1, ETV4, ETV5, ETV6, EWSR1, EXT1, EXT2, EZH2, EZR, FAM131B, FAM135B, FAM47C, FANCA, FANCC, FANCD2, FANCE, FANCF, FANCG, FAS, FAT1, FAT3, FAT4, FBLN2, FBXO11, FBXW7, FCGR2B, FCRL4, FEN1, FES, FEV, FGFR1, FGFR2, FGFR3, FGFR4, FH, FHIT, FIP1L1, FKBP9, FLCN, FLI1, FLNA, FLT3, FLT4, FNBP1, FOXA1, FOXL2, FOXO1, FOXO3, FOXO4, FOXP1, FOXR1, FSTL3, FUBP1, FUS, GAS7, GATA1, GATA2, GATA3, GLI1, GMPS, GNA11, GNAQ, GNAS, GOLGA5, GOPC, GPC3, GPC5, GPHN, GRIN2A, GRM3, H3-3A, H3-3B, H4C9, HERPUD1, HEY1, HIF1A, HIP1, HLA-A, HLF, HMGA1, HMGA2, HNF1A, HNRNPA2B1, HOOK3, HOXA11, HOXA13, HOXA9, HOXC13, HOXD11, HOXD13, HRAS, HSP90AA1, HSP90AB1, ID3, IDH1, IDH2, IGF2BP2, IKBKB, IKZF1, IL2, IL21R, IL6ST, IL7R, IRF4, IRS4, ISX, ITGAV, ITK, JAK1, JAK2, JAK3, JAZF1, JUN, KAT6A, KAT6B, KAT7, KCNJ5, KDM5A, KDM5C, KDM6A, KDR, KDSR, KEAP1, KIAA1549, KIF5B, KIT, KLF4, KLF6, KLK2, KMT2A, KMT2C, KMT2D, KNL1, KNSTRN, KRAS, KTN1, LARP4B, LASP1, LCK, LCP1, LEF1, LEPROTL1, LHFPL6, LIFR, LMNA, LMO1, LMO2, LPP, LRIG3, LRP1B, LSM14A, LYL1, LZTR1, MAF, MAFB, MALT1, MAML2, MAP2K1, MAP2K2, MAP2K4, MAP3K1, MAP3K13, MAPK1, MAX, MB21D2, MDM2, MDM4, MECOM, MED12, MEN1, MET, MGMT, MITF, MLF1, MLH1, MLLT1, MLLT10, MLLT11, MLLT3, MLLT6, MN1, MNX1, MPL, MRTFA, MSH2, MSH6, MSI2, MSN, MTCP1, MTOR, MUC1, MUC16, MUC4, MUTYH, MYB, MYC, MYCL, MYCN, MYD88, MYH11, MYH9, MYO5A, MYOD1, N4BP2, NAB2, NACA, NBEA, NBN, NCKIPSD, NCOA1, NCOA2, NCOA4, NCOR1, NCOR2, NDRG1, NF1, NF2, NFATC2, NFE2L2, NFIB, NFKB2, NFKBIE, NIN, NKX2-1, NONO, NOTCH1, NOTCH2, NPM1, NR4A3, NRAS, NRG1, NSD1, NSD2, NSD3, NT5C2, NTHL1, NTRK1, NTRK3, NUMA1, NUP214, NUP98, NUTM1, NUTM2A, NUTM2B, OLIG2, OMD, P2RY8, PABPC1, PAFAH1B2, PALB2, PATZ1, PAX3, PAX5, PAX7, PAX8, PBRM1, PBX1, PCBP1, PCM1, PDCD1LG2, PDE4DIP, PDGFB, PDGFRA, PDGFRB, PER1, PHF6, PHOX2B, PICALM, PIERCE2, PIK3CA, PIK3CB, PIK3R1, PIM1, PLAG1, PLCG1, PML, PMS1, PMS2, POLD1, POLE, POLG, POLQ, POT1, POU2AF1, POU5F1, PPARG, PPFIBP1, PPM1D, PPP2R1A, PPP6C, PRCC, PRDM1, PRDM16, PRDM2, PREX2, PRF1, PRKACA, PRKAR1A, PRKCB, PRPF40B, PRRX1, PSIP1, PTCH1, PTEN, PTK6, PTPN11, PTPN13, PTPN6, PTPRB, PTPRC, PTPRD, PTPRK, PTPRT, PWWP2A, QKI, RABEP1, RAC1, RAD17, RAD21, RAD51B, RAF1, RALGDS, RANBP2, RAP1GDS1, RARA, RB1, RBM10, RBM15, RECQL4, REL, RET, RFWD3, RGPD3, RGS7, RHOA, RHOH, RMI2, RNF213, RNF43, ROBO2, ROS1, RPL10, RPL22, RPL5, RPN1, RSPO2, RSPO3, RUNX1, RUNX1T1, S100A7, SALL4, SBDS, SDC4, SDHA, SDHAF2, SDHB, SDHC, SDHD, SEPTIN5, SEPTIN6, SEPTIN9, SET, SETBP1, SETD1B, SETD2, SF3B1, SFPQ, SFRP4, SGK1, SH2B3, SH3GL1, SHTN1, SIRPA, SIX1, SIX2, SKI, SLC34A2, SLC45A3, SMAD2, SMAD3, SMAD4, SMARCA4, SMARCB1, SMARCD1, SMARCE1, SMC1A, SMO, SND1, SNX29, SOCS1, SOX2, SOX21, SPECC1, SPEN, SPOP, SRC, SRGAP3, SRSF2, SRSF3, SS18, SS18L1, SSX1, SSX2, SSX4, STAG1, STAG2, STAT3, STAT5B, STAT6, STIL, STK11, STRN, SUFU, SUZ12, SYK, TAF15, TAL1, TAL2, TBL1XR1, TBX3, TCEA1, TCF12, TCF3, TCF7L2, TCL1A, TEC, TENT5C, TERT, TET1, TET2, TFE3, TFEB, TFG, TFPT, TFRC, TGFBR2, THRAP3, TLX1, TLX3, TMEM127, TMPRSS2, TNC, TNFAIP3, TNFRSF14, TNFRSF17, TOP1, TP53, TP63, TPM3, TPM4, TPR, TRAF7, TRIM24, TRIM27, TRIM33, TRIP11, TRRAP, TSC1, TSC2, TSHR, U2AF1, UBR5, USP44, USP6, USP8, VAV1, VHL, VTI1A, WAS, WDCP, WIF1, WNK2, WRN, WT1, WWTR1, XPA, XPC, XPO1, YWHAE, ZBTB16, ZCCHC8, ZEB1, ZFHX3, ZMYM2, ZMYM3, ZNF331, ZNF384, ZNF429, ZNF479, ZNF521, ZNRF3, ZRSR2

Column: Table_1.XLSX-Tumor_and_Gliomas_gene_list-Unnamed_3
Caption: the TCGA_450k cohort have clinical indicator information about MGMT, G_CIMP, IDH1, and Treatment strategy (**Supplementary Table S1**)  Click here for additional data file
Genes (704): A1CF, ABI1, ABL1, ABL2, ACKR3, ACSL3, ACSL6, ACVR1, ACVR2A, AFDN, AFF1, AFF3, AFF4, AKAP9, AKT1, AKT2, AKT3, ALDH2, ALK, AMER1, ANK1, APC, APOBEC3B, AR, ARAF, ARHGAP26, ARHGAP5, ARHGEF10, ARHGEF10L, ARHGEF12, ARID1A, ARID1B, ARID2, ARNT, ASPSCR1, ASXL1, ASXL2, ATF1, ATIC, ATM, ATP1A1, ATP2B3, ATR, ATRX, AXIN1, AXIN2, BAP1, BARD1, BAX, BAZ1A, BCL10, BCL11A, BCL11B, BCL2, BCL2L12, BCL3, BCL6, BCL7A, BCL9, BCL9L, BCLAF1, BCOR, BCORL1, BCR, BIRC3, BIRC6, BLM, BMP5, BMPR1A, BRAF, BRCA1, BRCA2, BRD3, BRD4, BRIP1, BTG1, BTK, BUB1B, CACNA1D, CALR, CAMTA1, CANT1, CARD11, CARS1, CASP3, CASP8, CASP9, CBFA2T3, CBFB, CBL, CBLB, CBLC, CCDC6, CCNB1IP1, CCNC, CCND1, CCND2, CCND3, CCNE1, CCR4, CCR7, CD209, CD274, CD28, CD74, CD79A, CD79B, CDC73, CDH1, CDH10, CDH11, CDH17, CDK12, CDK4, CDK6, CDKN1A, CDKN1B, CDKN2A, CDKN2C, CDX2, CEBPA, CEP43, CEP89, CHCHD7, CHD2, CHD4, CHEK2, CHIC2, CHST11, CIC, CIITA, CLIP1, CLP1, CLTC, CLTCL1, CNBD1, CNBP, CNOT3, CNTNAP2, CNTRL, COL1A1, COL2A1, COL3A1, COX6C, CPEB3, CREB1, CREB3L1, CREB3L2, CREBBP, CRLF2, CRNKL1, CRTC1, CRTC3, CSF1R, CSF3R, CSMD3, CTCF, CTNNA2, CTNNB1, CTNND1, CTNND2, CUL3, CUX1, CXCR4, CYLD, CYP2C8, CYSLTR2, DAXX, DCAF12L2, DCC, DCTN1, DDB2, DDIT3, DDR2, DDX10, DDX3X, DDX5, DDX6, DEK, DGCR8, DICER1, DNAJB1, DNM2, DNMT3A, DROSHA, EBF1, ECT2L, EED, EGFR, EIF1AX, EIF3E, EIF4A2, ELF3, ELF4, ELK4, ELL, ELN, EML4, EP300, EPAS1, EPHA3, EPHA7, EPS15, ERBB2, ERBB3, ERBB4, ERC1, ERCC2, ERCC3, ERCC4, ERCC5, ERG, ESR1, ETNK1, ETV1, ETV4, ETV5, ETV6, EWSR1, EXT1, EXT2, EZH2, EZR, FAM131B, FAM135B, FAM47C, FANCA, FANCC, FANCD2, FANCE, FANCF, FANCG, FAS, FAT1, FAT3, FAT4, FBLN2, FBXO11, FBXW7, FCGR2B, FCRL4, FEN1, FES, FEV, FGFR1, FGFR2, FGFR3, FGFR4, FH, FHIT, FIP1L1, FKBP9, FLCN, FLI1, FLNA, FLT3, FLT4, FNBP1, FOXA1, FOXL2, FOXO1, FOXO3, FOXO4, FOXP1, FOXR1, FSTL3, FUBP1, FUS, GAS7, GATA1, GATA2, GATA3, GLI1, GMPS, GNA11, GNAQ, GNAS, GOLGA5, GOPC, GPC3, GPC5, GPHN, GRIN2A, GRM3, H3-3A, H3-3B, H3C2, H4C9, HERPUD1, HEY1, HIF1A, HIP1, HLA-A, HLF, HMGA1, HMGA2, HNF1A, HNRNPA2B1, HOOK3, HOXA11, HOXA13, HOXA9, HOXC13, HOXD11, HOXD13, HRAS, HSP90AA1, HSP90AB1, ID3, IDH1, IDH2, IGF2BP2, IKBKB, IKZF1, IL2, IL21R, IL6ST, IL7R, IRF4, IRS4, ISX, ITGAV, ITK, JAK1, JAK2, JAK3, JAZF1, JUN, KAT6A, KAT6B, KAT7, KCNJ5, KDM5A, KDM5C, KDM6A, KDR, KDSR, KEAP1, KIAA1549, KIF5B, KIT, KLF4, KLF6, KLK2, KMT2A, KMT2C, KMT2D, KNL1, KNSTRN, KRAS, KTN1, LARP4B, LASP1, LCK, LCP1, LEF1, LEPROTL1, LHFPL6, LIFR, LMNA, LMO1, LMO2, LPP, LRIG3, LRP1B, LSM14A, LYL1, LZTR1, MAF, MAFB, MALT1, MAML2, MAP2K1, MAP2K2, MAP2K4, MAP3K1, MAP3K13, MAPK1, MAX, MB21D2, MDM2, MDM4, MECOM, MED12, MEN1, MET, MGMT, MITF, MLF1, MLH1, MLLT1, MLLT10, MLLT11, MLLT3, MLLT6, MN1, MNX1, MPL, MRTFA, MSH2, MSH6, MSI2, MSN, MTCP1, MTOR, MUC1, MUC16, MUC4, MUTYH, MYB, MYC, MYCL, MYCN, MYD88, MYH11, MYH9, MYO5A, MYOD1, N4BP2, NAB2, NACA, NBEA, NBN, NCKIPSD, NCOA1, NCOA2, NCOA4, NCOR1, NCOR2, NDRG1, NF1, NF2, NFATC2, NFE2L2, NFIB, NFKB2, NFKBIE, NIN, NKX2-1, NONO, NOTCH1, NOTCH2, NPM1, NR4A3, NRAS, NRG1, NSD1, NSD2, NSD3, NT5C2, NTHL1, NTRK1, NTRK3, NUMA1, NUP214, NUP98, NUTM1, NUTM2A, NUTM2B, OLIG2, OMD, P2RY8, PABPC1, PAFAH1B2, PALB2, PATZ1, PAX3, PAX5, PAX7, PAX8, PBRM1, PBX1, PCBP1, PCM1, PDCD1LG2, PDE4DIP, PDGFB, PDGFRA, PDGFRB, PER1, PHF6, PHOX2B, PICALM, PIERCE2, PIK3CA, PIK3CB, PIK3R1, PIM1, PLAG1, PLCG1, PML, PMS1, PMS2, POLD1, POLE, POLG, POLQ, POT1, POU2AF1, POU5F1, PPARG, PPFIBP1, PPM1D, PPP2R1A, PPP6C, PRCC, PRDM1, PRDM16, PRDM2, PREX2, PRF1, PRKACA, PRKAR1A, PRKCB, PRPF40B, PRRX1, PSIP1, PTCH1, PTEN, PTK6, PTPN11, PTPN13, PTPN6, PTPRB, PTPRC, PTPRD, PTPRK, PTPRT, PWWP2A, QKI, RABEP1, RAC1, RAD17, RAD21, RAD51B, RAF1, RALGDS, RANBP2, RAP1GDS1, RARA, RB1, RBM10, RBM15, RECQL4, REL, RET, RFWD3, RGPD3, RGS7, RHOA, RHOH, RMI2, RNF213, RNF43, ROBO2, ROS1, RPL10, RPL22, RPL5, RPN1, RSPO2, RSPO3, RUNX1, RUNX1T1, S100A7, SALL4, SBDS, SDC4, SDHA, SDHAF2, SDHB, SDHC, SDHD, SET, SETBP1, SETD1B, SETD2, SF3B1, SFPQ, SFRP4, SGK1, SH2B3, SH3GL1, SHTN1, SIRPA, SIX1, SIX2, SKI, SLC34A2, SLC45A3, SMAD2, SMAD3, SMAD4, SMARCA4, SMARCB1, SMARCD1, SMARCE1, SMC1A, SMO, SND1, SNX29, SOCS1, SOX2, SOX21, SPECC1, SPEN, SPOP, SRC, SRGAP3, SRSF2, SRSF3, SS18, SS18L1, SSX1, SSX2, SSX4, STAG1, STAG2, STAT3, STAT5B, STAT6, STIL, STK11, STRN, SUFU, SUZ12, SYK, TAF15, TAL1, TAL2, TBL1XR1, TBX3, TCEA1, TCF12, TCF3, TCF7L2, TCL1A, TEC, TENT5C, TERT, TET1, TET2, TFE3, TFEB, TFG, TFPT, TFRC, TGFBR2, THRAP3, TLX1, TLX3, TMEM127, TMPRSS2, TNC, TNFAIP3, TNFRSF14, TNFRSF17, TOP1, TP53, TP63, TPM3, TPM4, TPR, TRAF7, TRIM24, TRIM27, TRIM33, TRIP11, TRRAP, TSC1, TSC2, TSHR, U2AF1, UBR5, USP44, USP6, USP8, VAV1, VHL, VTI1A, WAS, WDCP, WIF1, WNK2, WRN, WT1, WWTR1, XPA, XPC, XPO1, YWHAE, ZBTB16, ZCCHC8, ZEB1, ZFHX3, ZMYM2, ZMYM3, ZNF331, ZNF384, ZNF429, ZNF479, ZNF521, ZNRF3, ZRSR2

Column: Table_1.XLSX-Tumor_and_Gliomas_gene_list-OMIM-Gliomas
Caption: the TCGA_450k cohort have clinical indicator information about MGMT, G_CIMP, IDH1, and Treatment strategy (**Supplementary Table S1**)  Click here for additional data file
Genes (281): ACSL5, ADAM10, ADAM17, ADAM9, ADGRB1, ADGRB2, ADGRB3, AGPAT2, AKT1, ANGPT1, ANGPT2, APC, APH1A, APH1B, ARHGEF7, ARID4A, ASAP3, ASPM, ATAD2B, ATM, ATXN1, BACE1, BAX, BCAN, BCHE, BCL2, BCL2L10, BCL2L12, BIRC6, BMP4, BRAF, BRCA2, BRSK2, BTBD10, BUB1B, CADM1, CADM3, CADM4, CAP1, CAPN2, CCL2, CCND1, CCP110, CD274, CDK13, CDK6, CDKN2A, CDKN2B, CEP20, CFD, CHAT, CHKA, CHST9, CHSY1, CIZ1, CLMP, CMKLR1, CNTN2, CNTNAP3, CPAMD8, CPEB4, CSF3, CTLA4, CTNNB1, CTSB, DAAM2, DAXX, DCTN1, DDIT4, DKK3, DLC1, DMBT1, DOCK4, DSE, DYRK1B, EBF3, EEF2K, EFL1, EGFR, EHD2, EHD3, EHD4, ENAH, ENO1, ENO2, ENPP3, EPAS1, EPHB4, ERBB2, FABP7, FAM111A, FAT1, FGF9, FGFR1, FGFR3, FLCN, FOCAD, FOXN3, FSTL1, GATA6, GFAP, GJC2, GJC3, GLDC, GLI2, GLI3, GLIPR1, GLIPR2, GMFG, GOPC, GRN, GSTP1, H3-3A, HGF, HIF1A, HIF1AN, HLA-G, HMGB4, HNRNPA1, ID2, IDH1, IDH2, IFNG, IFNW1, IL12A, IL12B, IL31RA, ING4, INPP5E, IQSEC1, IQSEC3, KDELR1, KDM5A, KDR, KIDINS220, KIFAP3, KLHDC8A, KLHL2, KRAS, LGI1, LGI2, LGI3, LGI4, LIN54, LIN9, LRRC4, LTB4R, MAD1L1, MAF1, MCC, MGMT, MLH1, MLH3, MMP25, MSH2, MSH6, MSI1, MTAP, MTERF2, MTOR, MXI1, NADSYN1, NBEAL1, NBN, NDRG4, NDUFAF2, NEO1, NEURL1, NF1, NFKBIA, NGFR, NIPSNAP2, NMBR, NOS2, NOVA2, NRAS, NRG3, NTF3, NTRK2, NUDT21, ODC1, OGA, OSMR, PATL1, PAX6, PDCD4, PDE4B, PDE7A, PDGFA, PDGFRA, PDGFRL, PGAP1, PHF19, PHF3, PHLDA2, PI15, PIK3CA, PIK3R1, PKD1, PKM, PLA2G2A, PLCD1, PLK1, PLN, PMS2, POT1, PPARG, PPP5C, PRG2, PRKDC, PRKN, PROM1, PRPH, PSIP1, PTBP1, PTCH2, PTEN, PTPN11, PTPN12, PTPRJ, PTPRZ1, PXDN, PXN, RAC1, RAD54B, RAF1, RASSF10, RB1, RBP1, RBP2, RGS12, RGS14, RNF146, ROS1, RPSA, RTKN, S100A16, SDF2, SECISBP2L, SELENOW, SHMT2, SLC19A3, SLC22A1, SLC2A1, SLC37A4, SLC7A11, SMARCE1, SPOCK3, SPRED1, SRPRB, STAT3, SUFU, SYNGR4, SYNJ2, TACC1, TACC3, TAX1BP3, TERT, TGFB2, TLR2, TMEM106B, TMEM132A, TMEM14A, TMEM18, TOMM7, TP53, TRIM8, TSC1, TSC2, TTC21B, UBAC1, VCAN, VEGFC, VHL, VOPP1, VTI1B, WASHC1, WDR11, WDR73, XRCC4, YEATS4

Column: Table_1.XLSX-Tumor_and_Gliomas_gene_list-Unnamed_7
Caption: the TCGA_450k cohort have clinical indicator information about MGMT, G_CIMP, IDH1, and Treatment strategy (**Supplementary Table S1**)  Click here for additional data file
Genes (282): ACSL5, ADAM10, ADAM17, ADAM9, ADGRB1, ADGRB2, ADGRB3, AGPAT2, AKT1, ANGPT1, ANGPT2, APC, APH1A, APH1B, ARHGEF7, ARID4A, ASAP3, ASPM, ATAD2B, ATM, ATXN1, BACE1, BAX, BCAN, BCHE, BCL2, BCL2L10, BCL2L12, BIRC6, BMP4, BRAF, BRCA2, BRSK2, BTBD10, BUB1B, CADM1, CADM3, CADM4, CAP1, CAPN2, CCL2, CCND1, CCP110, CD274, CDK13, CDK6, CDKN2A, CDKN2B, CEP20, CFD, CHAT, CHKA, CHN2, CHST9, CHSY1, CIZ1, CLMP, CMKLR1, CNTN2, CNTNAP3, CPAMD8, CPEB4, CSF3, CTLA4, CTNNB1, CTSB, DAAM2, DAXX, DCTN1, DDIT4, DKK3, DLC1, DMBT1, DOCK4, DSE, DYRK1B, EBF3, EEF2K, EGFR, EHD2, EHD3, EHD4, ENAH, ENO1, ENO2, ENPP3, EPAS1, EPHB4, ERBB2, FABP7, FAM111A, FAT1, FGF9, FGFR1, FGFR3, FLCN, FOCAD, FOXN3, FSTL1, GATA6, GFAP, GJC2, GJC3, GLDC, GLI2, GLI3, GLIPR1, GLIPR2, GMFG, GOPC, GRN, GSTP1, H3-3A, H3C2, HGF, HIF1A, HIF1AN, HLA-G, HMGB4, HNRNPA1, ID2, IDH1, IDH2, IFNG, IFNW1, IL12A, IL12B, IL31RA, ING4, INPP5E, IQSEC1, IQSEC3, KDELR1, KDM5A, KDR, KIDINS220, KIFAP3, KLHDC8A, KLHL2, KRAS, LGI1, LGI2, LGI3, LGI4, LIN54, LIN9, LRRC4, LTB4R, MAD1L1, MAF1, MCC, MGMT, MLH1, MLH3, MMP25, MSH2, MSH6, MSI1, MTAP, MTERF2, MTOR, MXI1, NADSYN1, NBEAL1, NBN, NDRG4, NDUFAF2, NEO1, NEURL1, NF1, NFKBIA, NGFR, NIPSNAP2, NMBR, NOS2, NOVA2, NRAS, NRG3, NTF3, NTRK2, NUDT21, ODC1, OGA, OSMR, PATL1, PAX6, PDCD4, PDE4B, PDE7A, PDGFA, PDGFRA, PDGFRL, PGAP1, PHF19, PHF3, PHLDA2, PI15, PIK3CA, PIK3R1, PKD1, PKM, PLA2G2A, PLCD1, PLK1, PLN, PMS2, POT1, PPARG, PPP5C, PRG2, PRKDC, PRKN, PROM1, PRPH, PSIP1, PTBP1, PTCH2, PTEN, PTPN11, PTPN12, PTPRJ, PTPRZ1, PXDN, PXN, RAC1, RAD54B, RAF1, RASSF10, RB1, RBP1, RBP2, RGS12, RGS14, RNF146, ROS1, RPSA, RTKN, S100A16, SDF2, SECISBP2L, SELENOW, SHMT2, SLC19A3, SLC22A1, SLC2A1, SLC37A4, SLC7A11, SMARCE1, SPOCK3, SPRED1, SRPRB, STAT3, SUFU, SYNGR4, SYNJ2, TACC1, TACC3, TAX1BP3, TERT, TGFB2, TLR2, TMEM106B, TMEM132A, TMEM14A, TMEM18, TOMM7, TP53, TRIM8, TSC1, TSC2, TTC21B, UBAC1, VCAN, VEGFC, VHL, VOPP1, VTI1B, WASHC1, WDR11, WDR73, XRCC4, YEATS4

Column: Table_1.XLSX-Tumor_and_Gliomas_gene_list-Gliomas_Tumor
Caption: the TCGA_450k cohort have clinical indicator information about MGMT, G_CIMP, IDH1, and Treatment strategy (**Supplementary Table S1**)  Click here for additional data file
Genes (62): AKT1, APC, ATM, BAX, BCL2, BCL2L12, BIRC6, BRAF, BRCA2, BUB1B, CCND1, CD274, CDK6, CDKN2A, CTNNB1, DAXX, DCTN1, EGFR, EPAS1, ERBB2, FAT1, FGFR1, FGFR3, FLCN, GOPC, H3-3A, H3C2, HIF1A, IDH1, IDH2, KDM5A, KDR, KRAS, MGMT, MLH1, MSH2, MSH6, MTOR, NBN, NF1, NRAS, PDGFRA, PIK3CA, PIK3R1, PMS2, POT1, PPARG, PSIP1, PTEN, PTPN11, RAC1, RAF1, RB1, ROS1, SMARCE1, STAT3, SUFU, TERT, TP53, TSC1, TSC2, VHL
